Paper: PMC12356741
Gene lists read by software from the paper's tables and supplementary files (Rummagene). Names were converted to human gene symbols, whatever the organism studied; row order is not kept.

Column: 13365_2025_Article_1257.nxml-Table_2-Symbol
Genes (64): ABAT ADH7 ADK ADRA1A ADRA1B ADRA1D ADRA2A ADRA2B ADRA2C ALDH5A1 AVPR1A CACNA1B CACNA2D1 CACNA2D2 CHRM2 CHRNA10 CHRNA4 CNR1 CNR2 DBI DRD1 DRD2 DRD3 DRD4 GABRA1 GABRA3 GABRA4 GABRA5 GABRA6 GABRB1 GABRB2 GABRB3 GABRE GABRG1 GABRG2 GABRG3 GABRP GAD1 GAD2 GRIN1 GRIN2A GRIN2B GRIN2C GRIN2D GRIN3A GRIN3B HRH1 HTR1A HTR2A HTR2B HTR2C HTR3A HTR3B IMPDH1 IMPDH2 OPRD1 OPRK1 OPRL1 OPRM1 SCN10A SIGMAR1 SLC29A1 SLC6A2 SLC6A3
